Source: Rummagene, which extracts columns of genes from supplementary tables. Genes are given as human symbols even where the study used another organism, and not in the table's order.

Genes (776): ACACA, ACHE, ACSL1, ADGRL4, ADH1A, ADH1C, ADH4, ADH5, ADH6, ADIPOR2, ADM, ADNP2, ADRA1A, AEN, AFF4, AGER, AGO2, AGR2, AGXT, AHCY, AHSA1, AHSG, AK3, AKAP17A, AKIRIN1, AKR1A1, AKR1C1, AKR1C3, AKT1, AKT2, AKT3, ALAS1, ALDH1A1, ALDH1A2, ALDH2, ALDH3B1, ALDOA, ALG2, ALOX15, ALOX5, AMACR, AMBN, APOA1, APP, AREG, ARNT, ATXN3, AVL9, AVPI1, AZIN1, B3GNT2, B3GNT5, BAG1, BAG2, BAG5, BAIAP2, BANP, BBC3, BBS10, BCAS2, BCL10, BCL2, BCL2A1, BCL2L1, BCL2L11, BCL2L13, BCL2L15, BCL3, BCL7A, BCR, BDH1, BDKRB2, BEX2, BGLAP, BHMT, BICD1, BIK, BIRC3, BIRC5, BLK, BMAL1, BMI1, BMP8B, BNIP2, BPIFB1, BRAF, CASP3, CAT, CCNB1, CD160, CD22, CD226, CD24, CD38, CD3G, CD40, CD55, CD58, CDC14B, CDC25A, CDC42BPB, CDC42EP2, CDC42EP3, CDC45, CDCA4, CDCA8, CDH16, CDK1, CDK5R1, CDKAL1, CDKN2C, CDT1, CDYL, CEACAM1, CEBPD, CEBPG, CEL, CELSR3, CENPM, CEP15, CEP20, CEP95, CERS6, CFAP410, CFAP53, CSHL1, CSK, CSN2, CSNK1A1, CSNK1D, CSNK1G1, CSRNP1, CSRNP2, CSRP2, CTH, CTSE, CTSH, CTTN, CUX1, CXADR, CXCL10, CXCL11, CXCL3, CXCL5, CXCL6, CXCL8, CXXC1, CYB5A, CYB5R3, CYBB, CYLD, CYP1A2, CYP24A1, CYP26A1, CYP27A1, CYP27C1, CYP2D6, CYP2E1, CYP2F1, CYP2R1, DGAT1, DLD, DRD2, ECH1, ECI1, EEF2K, EFCAB7, EFNA4, EFNB2, EGF, EGFR, EGLN1, EGLN3, EGR2, EGR4, EHBP1L1, EHD1, EHD3, EHHADH, EIF1, EIF1AD, EIF2A, EIF2AK1, EIF2S1, EIF3C, EIF4G3, EIF4H, EIF5, EIF5A, ELF3, ELF4, ELK1, ELL2, ELN, ELOA, EMID1, EMP1, ENGASE, ENO3, ENPP4, ENPP7, EPG5, EPHA2, EPHX1, EPN2, ERCC1, ERICH1, ERP27, F5, FABP5, FABP7, FAS, FASLG, FKBP3, FLT1, FOSL1, FOXO1, FOXO4, FRS2, FTH1, FUT9, FXR1, FXYD2, FXYD4, G0S2, G2E3, GABARAPL1, GABARAPL2, GABPA, GABRA1, GABRA6, GABRB2, GABRD, GABRE, GABRP, GABRR1, GABRR3, GAD1, GADD45B, GADD45G, GALNT7, GALT, GAP43, GART, GAST, GATA4, GATA6, GATAD2A, GCA, GCC1, GCH1, GCK, GCNA, GCNT1, GCNT2, GDF10, GEM, GFI1B, GFPT1, GFPT2, GFRA2, GHRL, GK, GK5, GLDC, GPC1, GPLD1, GRIN2B, GSTA5, H2AX, HDAC1, HERPUD1, HES4, HEXD, HFE, HGF, HIGD1A, HINT1, HJURP, HJV, HK1, HLA-G, HMG20A, HMG20B, HMGA1, HMGA2, HMGCS1, HMGCS2, HMOX1, HNF1A, HNF4A, HNMT, HNRNPH1, HOMER1, HOPX, HOXC10, HP, HPCAL1, HPGD, HPR, HPS5, HPX, HRC, HRG, HRH1, HRK, HRNR, HSD11B2, HSD17B10, HSD17B2, HSD17B7, HSD3B7, HSF2, HSF5, HSP90AA1, HSPA1A, HSPA1B, HSPA5, HSPA6, HSPD1, HSPH1, IAPP, IDE, IDI1, IFIT2, IFNG, IGF1, IGFBP1, IGFBP3, IGLL1, IL1B, IL1R2, IL6, IRS1, IRS4, ISCA1, ISL2, ITCH, ITGA1, ITGA2, ITGA3, ITGA8, ITGAM, ITGAV, ITGB1, ITGB2, ITGB4, ITGB6, ITGB8, ITIH1, ITIH3, ITIH4, ITM2C, ITPRIP, JAK3, JARID2, JDP2, JMJD1C, JMJD6, JMY, JOSD1, JOSD2, JUND, JUP, KANK2, KANSL2, KAT8, KBTBD2, KBTBD6, KCNA5, KCNG3, KCNJ5, KCNJ8, KCTD5, KDM2A, KLK5, LDLR, LEPR, LYRM4, LYZ, MACC1, MAD2L1BP, MAFB, MAFF, MAFG, MAFK, MAGOHB, MAGT1, MAL, MAML1, MAMLD1, MAP2, MAP2K3, MAP3K1, MAP3K12, MAP3K14, MAP4, MAP4K1, MAPK1, MAPK12, MAPK3, MAPRE1, MARCHF6, MARCKS, MARK3, MASP1, MAT2A, MAX, MBD6, MBL2, MBOAT7, MBP, MBTD1, MBTPS1, MCM2, MCM4, MCM5, MCM6, MDM2, MDM4, MMP3, MT1A, MT1B, MT1F, MT1G, MT1M, MT2A, MT3, MTF1, MTOR, MTUS1, MYC, NCF1, NDRG1, NDUFAF5, NDUFV2, NECTIN2, NEDD4L, NEDD8, NEK2, NEK6, NEUROD1, NF1, NF2, NFATC1, NFATC4, NFIB, NFIL3, NFKBID, NFKBIE, NFKBIL1, NFKBIZ, NFX1, NGB, NGRN, NINL, NIPA1, NKRF, NKX3-1, NLRP1, NLRP12, NLRP3, NLRP7, NME2, NOB1, NOL3, NOP58, NOS3, NOX1, NQO2, NR1I4, NR3C1, NR4A1, NR4A3, NTRK2, OCM, OPRD1, OPRM1, P2RX2, P2RX4, P4HB, PARP1, PCK1, PCNA, PCOLCE, PCP4, PCYOX1, PCYT1A, PDCD4, PDE4A, PDE4D, PDE4DIP, PDE6C, PDGFRB, PDIA3, PDIA4, PDIA5, PDIA6, PDK1, PDK2, PDK4, PDLIM1, PDP1, PDP2, PDRG1, PDX1, PEA15, PEG3, PEMT, PENK, PER1, PER2, PER3, PEX1, PF4, PFKFB2, PFKL, PFKM, PGAM2, PGD, PGF, PGK1, PGLYRP2, PGRMC1, PHC3, PHGDH, PHLDA1, PHLDA2, PHYH, PIGR, PIK3C2A, PIM3, PLAT, PLG, POLR2A, PON1, PPIA, PPP1R15A, PPP2R1A, PRKCA, PRKCB, PRL, PRLR, PRSS35, PRSS8, PSAT1, PSEN1, PSG1, PSMC3, PSMD4, PSMD9, PSME3, PSPH, PTGDR, PTGER2, PTGES2, PTGS1, PTGS2, PTK2B, PTMA, PTPN1, PTPN22, PTPN6, PTPRD, PTPRH, PTPRN, PTPRN2, PTS, PTTG1, PTX3, PURA, PURB, PWWP3A, PXK, PYCR2, PYGM, PYGO1, PZP, QSOX1, RAB11A, RAB1A, RAB21, RAB22A, RAB27B, RAB3A, RAB3IP, RAB4B, RAB7A, RARA, RBM25, RCAN1, RELA, RGS16, RGS17, RHEB, RHO, RHOV, RRBP1, RRM2, RSPH14, RSPO3, RSRC2, RSRP1, RUNDC3B, RUNX1T1, RUNX2, RYBP, RYR1, S100A12, S100A13, S100A3, S100A5, S100A6, S100A7, S100A8, S100B, S100P, SALL1, SAMD4A, SAMD8, SAMSN1, SAMTOR, SAP30, SARDH, SBNO1, SCARA3, SCD, SCD5, SCFD2, SCGB1A1, SCHIP1, SCML1, SCN1A, SCN5A, SDC4, SDF2L1, SDF4, SDS, SEC13, SELENBP1, SEMG1, SEMG2, SERPINB2, SERPINB8, SERPINE1, SERPINH1, SFTPC, SLC30A1, SLC30A10, SLC30A2, SLC30A4, SLC30A8, SLC39A1, SLC39A10, SLC39A2, SLC39A4, SLC39A6, SLC39A7, SLC40A1, SLC5A1, SLC5A10, SLC66A3, SLC6A13, SLC7A11, SLC9A3, SLCO1C1, SLFN12, SLIT3, SLN, SLU7, SLX4, SMAD1, SMAD6, SMARCA4, SMARCE1, SMIM26, SMOX, SMPX, SMURF1, SMURF2, SMYD2, SNAI1, SNIP1, SNRK, SNRPE, SOCS3, SOD1, SORL1, SORT1, SOS1, SOWAHC, SOX12, SOX3, SQSTM1, STAT1, TGFB2, THRB, THY1, TIA1, TICAM2, TIMM17A, TIMP2, TIMP3, TIPARP, TJP1, TK1, TLN1, TLR6, TM9SF2, TMC4, TMEM106A, TMEM106B, TMEM117, TMEM170A, TMEM204, TMEM214, TMEM230, TMEM35B, TMEM50B, TMEM9B, TMLHE, TMOD2, TNC, TNF, TNFRSF10A, TNFRSF10B, TNFRSF10D, TNFRSF12A, TNFRSF13B, TNFRSF17, TNFRSF8, TNFSF14, TNFSF4, TNFSF9, TNNI2, TNNI3K, TP53, TRPM7, UQCC4, USB1, USE1, USH1C, USP18, USP2, USP36, USPL1, VAMP4, VASH2, VDR, VEGFC, VEGFD, VPS26B, VPS37B, VPS8, VRK3, VRTN, VTA1, WAPL, WAS, WDR20, WDR26, WDR46, WDR72, WEE1, WEE2, WIPF1, WNT10B, WNT4, WSB1, WWC1, XRCC4, YAP1, YBX1, YPEL1, YPEL5, ZFP36
Column: BalkanMedJ-41-348-supplementarytable-1.pdf-0-Gene_Symbol

Genes (818): ABCB1, ABCG1, ACADL, ACADSB, ACLY, ACP5, ADRB2, AHR, ALDH6A1, AMBP, AMMECR1L, AMY2B, ANGPT1, ANKRD11, ANKRD12, ANKRD37, ANKRD46, ANPEP, ANXA1, ANXA2, ANXA3, AOC2, AOX1, AP1G1, AP4B1, AP5Z1, APC, APCS, APEH, APEX1, APOA2, APOA4, APOBEC1, APOBEC3B, APOE, APOL1, APRT, AQP1, AQP12B, AQP3, AQP4, AR, ARAP2, ARC, ARF4, ARFGEF2, ARG2, ARHGAP27, ARHGEF7, ARHGEF9, ARID1A, ARID3A, ASPG, ATF2, ATF5, ATOSA, ATP7B, B3GAT1, BAG3, BAX, BDKRB1, BDNF, BECN1, BLMH, BRAP, BRCA2, BRD8, BRK1, BSG, BTAF1, BTBD2, BTG2, BUB1, C1QB, C1QC, C1R, C1S, C3, C4B, C4BPA, C4BPB, C5, C5AR1, C6, C7, C8A, C8B, C8G, CA1, CA14, CA2, CA5A, CACNA1C, CACNA1H, CACYBP, CADM1, CADPS, CALCA, CALD1, CALM1, CALM3, CALR, CAMK1G, CAPN11, CCL17, CCL2, CCL20, CCND1, CDKN1A, CFAP96, CFH, CFHR2, CFTR, CGAS, CHAMP1, CHCHD10, CHD2, CHMP1B, CHORDC1, CHRNE, CHST10, CHSY1, CHTOP, CHUK, CIC, CIITA, CITED2, CKAP4, CKLF, CKMT1A, CKS2, CLASP1, CLCN3, CLDN15, CLEC1A, CLIC4, CLIC6, CLK1, CLK3, CLN6, CLN8, CLNS1A, CLPS, CLPTM1L, CNGB1, CNGB3, CNKSR3, CNN1, CNN3, CNTN6, COA1, CPT1A, CRP, CSNK2A1, CYP3A5, CYRIA, CYS1, CYTH2, DAD1, DAGLB, DAZL, DBT, DCBLD2, DCD, DCK, DCLK1, DCP2, DCTN1, DCUN1D4, DDAH1, DDB2, DDIT3, DDR2, DDX10, DDX17, DDX18, DDX3Y, DDX6, DEDD2, DENND2B, DENND3, DENND5A, DENND5B, DEPP1, DEPTOR, DFFB, DHDH, DHRS2, DIAPH1, DIO1, DISP1, DUSP1, EGR1, EIF2AK3, EP300, ESCO2, ESRRA, ESYT2, ETF1, ETNK1, ETS1, ETS2, ETV4, EXOSC1, EXOSC4, EXT1, EYA3, EZH2, F12, F13B, F2, F2RL2, FABP2, FABP4, FADS1, FAHD2B, FAM117A, FAM120C, FAM131A, FAM162A, FAM204A, FAM220A, FAM43A, FAM53B, FAM53C, FAU, FBH1, FBP1, FBXL12, FBXL14, FBXO11, FBXO28, FBXO3, FBXO30, FBXO32, FETUB, G6PD, GABRG2, GCG, GCLM, GH1, GJA1, GLUL, GM2A, GMFB, GMNN, GMPPA, GMPPB, GNA14, GNG2, GNPAT, GNPTG, GNRHR, GOLGA3, GOT1, GOT2, GPAT3, GPATCH2, GPBP1, GPCPD1, GPD1, GPD2, GPR183, GPR19, GPR6, GPRC5D, GPSM1, GPT, GPX1, GRB10, GRHL1, GRIK2, GRIN2A, GRM1, GRM5, GRPEL1, GRSF1, GSDMB, GSN, GSR, HMGB2, HSP90B1, HSPA1L, HSPA4, HSPA4L, HSPB1, HSPB6, HSPB8, HSPD1, HTR7, HYOU1, IBSP, ICAM1, ICAM2, ID2, ID3, ID4, IDH1, IER2, IER3, IER5, IFIT3, IFNA1, IFNAR1, IFNAR2, IFRD1, IGF2, IGFALS, IGFBP2, IGFBP4, IGFBP5, IGFBP7, IGH, IGK, IKBKB, IL1A, IL2, IL2RA, IL3, IL4, IL6R, IL9R, INS, IPO5, IRS2, ITGAX, ITIH2, IVL, JCHAIN, JUNB, KCND2, KCNQ1, KDM4B, KDM4C, KDM6B, KDM7A, KDR, KGD4, KIF1B, KIF20A, KIF2C, KIR3DL1, KITLG, KL, KLF10, KLF11, KLF12, KLF13, KLF15, KLF2, KLF3, KLF4, KLF6, KLF9, KLHL18, KLHL21, KLHL23, KLHL24, KLHL25, KLHL41, KLHL42, KLK10, KLK3, KLK8, KLKB1, KLRB1, KLRD1, KNG1, KPNA2, KPNA5, KRCC1, KRT1, KRT10, KRT14, KRT16, KRT19, KRT2, KRT4, KRT6A, LCK, LIF, LIPC, LIPF, LITAF, LPL, LTA4H, LTF, LYPLA1, MAP1LC3B, MAPK8, MAPK9, MAPT, MCAT, MCL1, MCOLN1, ME2, MED13L, MED17, MED23, MED26, MED29, MED30, MED4, MED9, MEF2A, MEF2D, MEOX2, METRNL, METTL27, METTL4, MFAP3L, MFF, MFN2, MFSD6, MGAT3, MGMT, MGP, MGST1, MIA2, MIB1, MICAL1, MICOS10, MID1, MITF, MKKS, MKLN1, MLEC, MLLT11, MMP2, MMP8, MN1, MNT, MOB2, MOB4, MOCS2, MOXD1, MPHOSPH8, MPST, MRAS, MRE11, MRPL18, MRPS17, MRPS28, MRPS6, MS4A1, MSLN, MSX1, MT1E, MT1H, MT1HL1, MT1X, MT4, MTA2, MTARC2, MTF2, MTFR1L, MTHFD2, MTMR6, MTTP, NCAPG2, NFE2L2, NFKB1, NOX4, NPAS2, NPC1, NPHS1, NPIPB15, NR1D2, NR1H3, NR2C2, NRARP, NRBF2, NRP1, NRP2, NT5DC2, NTN3, NUDC, NUDT11, NUDT16L1, NUFIP2, NUP98, NUSAP1, NXF1, NXPH1, NXPH4, OCLN, OGDH, OGG1, OPA3, OPTN, OR1D2, OR2AG1, OR2AG2, PIK3C3, PIK3R3, PIK3R4, PIK3R5, PIM2, PIMREG, PIP4P1, PITHD1, PJA1, PKIA, PKM, PKNOX1, PKP2, PLA2G12B, PLA2G4A, PLAGL1, PLAGL2, PLAU, PLAUR, PLCB4, PLD6, PLK3, PLPBP, PLPP3, PMAIP1, PMCH, PMEPA1, PML, PMS1, PNLDC1, PNLIPRP1, PNLIPRP2, PNMT, PNN, PNPLA2, PNPLA8, PODXL, POFUT2, POLQ, POP5, POR, PPARA, PPARG, PRKCG, PTEN, PTGES, RABEP1, RAD23B, RAD54L, RALGDS, RANGAP1, RAPGEF2, RARRES1, RASAL2, RASD1, RASGRP1, RASIP1, RASSF1, RB1, RBBP6, RBM15, RBM22, RBM39, RBMS1, RBPJ, RC3H1, RCC2, RCN2, RDH12, RELB, RFWD3, RFX3, RFX4, RGCC, RGS11, RGS12, RGS13, RGS18, RGS19, RGS2, RGS20, RHOB, RHOBTB1, RHOF, RHOU, RHPN2, RIC8B, S100A2, S100A9, SACK1D, SEC23B, SEC24A, SEC61A1, SECTM1, SEL1L, SELENOI, SELENOP, SELENOW, SEMA3E, SEMA4A, SEMA4B, SENP5, SENP7, SEPSECS, SERHL2, SERPINA1, SERPINA3, SERPINA4, SERPINA5, SERPINA6, SERPINB3, SERPINB9, SERPIND1, SERPINE2, SERTAD1, SERTAD3, SESN2, SETD4, SETMAR, SETX, SEZ6L, SFN, SGCD, SGMS1, SGMS2, SH3TC1, SHANK2, SHANK3, SHB, SHBG, SHMT1, SIAH2, SIGLEC6, SLC11A2, SLC15A1, SLC17A7, SLC1A1, SLC20A1, SLC27A1, SLC27A5, SLC2A5, SLC30A3, SLC30A5, SLC30A6, SLC30A7, SLC30A9, SLC39A11, SLC39A12, SLC39A13, SLC39A3, SLC39A5, SLC39A8, SLC39A9, SLC60A1, SLC6A3, SLC6A4, SMAD2, SMAD3, SMO, SNAI2, SNAP25, SOCS2, SOD2, SOX8, SP1, SP7, SPAG9, SPATA2L, SPATS2, SPC24, SPCS2, SPDYA, SPICE1, SPINDOC, SPINK1, SPINK4, SPIRE1, SPN, SPON1, SPP1, SPRED2, SPRR2F, SPRY4, SPSB1, SPTLC2, SPTY2D1, SRC, SRD5A1, SREBF1, SRPK2, SRPRA, SRSF5, SRSF9, SST, ST6GAL1, STAT2, STAT4, STAT6, STAU2, STC2, STIP1, STK17A, STK26, STK39, STK40, STS, STT3A, STX16, STX2, STX3, STX4, TAF7, TENT5A, TF, TFRC, TGFB1, TGM2, TH, THRSP, TLR4, TMPRSS11D, TNFRSF11A, TNFRSF1A, TNFRSF9, TNNT2, TNNT3, TNPO3, TNRC18, TOB2, TOGARAM2, TOM1, TOMM40, TOP1, TOP2A, TOR1B, TP53, TP53INP2, TP73, TPD52L1, TPI1, TPM1, TPM4, TPST2, TPX2, TRA2A, TRA2B, TRAF1, TRAF2, TRAF4, TRAF6, TRAM2, TRAPPC2B, TRDN, TRHDE, TRIAP1, TRIB1, TRIB3, TRIM11, TRIM15, TRIM26, TRIM54, TRIML2, TRIP13, TRPM3, TRPV6, TSC2, TSC22D3, TTC9C, TTR, TUBB3, TXN, TXNDC11, UCP3, UGT1A1, UNC119, VCAM1, VEGFA, VIPR2, VNN1, VTN, XDH, XIAP, XPA, YRDC, YWHAE, ZACN, ZBBX, ZBP1, ZBTB1, ZBTB2, ZBTB20, ZBTB21, ZBTB32, ZBTB43, ZC3H12A, ZC3H18, ZCCHC7, ZDBF2, ZDHHC14, ZDHHC4, ZEB1, ZEB2, ZKSCAN5, ZMIZ2, ZNF124, ZNF141, ZNF16, ZNF174, ZNF235, ZNF24, ZNF251, ZNF256, ZNF257, ZNF263, ZNF266, ZNF274, ZNF275, ZNF296, ZNF304, ZNF32, ZNF331, ZNF337, ZNF341, ZNF394, ZNF408
Column: BalkanMedJ-41-348-supplementarytable-1.pdf-0-Gene_Symbol_1

Genes (741): A1BG, A2M, AARS1, AASDHPPT, AASS, ABCA1, ABCA9, ABCB9, ABCC4, ABCF2, ABCG5, ABHD2, ABL1, ABTB2, ACAA2, ACACB, ACADS, ACADVL, ACE, ACKR3, ACO1, ACO2, ACOT7, ACOX1, ACOX2, ACSL5, ACSS2, ACTA2, ACTB, ACTC1, ACTN3, ACTR3, ACVR2A, ADA, ADAM12, ADAM19, ADAM2, ADAM8, ADAR, ADGRE1, ADGRE3, ADGRG2, AGT, ALAD, ALB, ALPL, ANXA10, APLP1, APLP2, APOB, ARID4B, ARIH1, ARK2N, ARL14, ARL14EP, ARL4C, ARL5B, ARL6IP5, ARPC5L, ARPP19, ARRB2, ARRDC2, ART1, ART3, ASAH2, ASAP1, ASAP3, ASNS, ASPA, ASS1, ASTN1, ATF3, ATF4, ATF6, ATF7IP, ATG101, ATG12, ATG5, ATIC, ATM, ATOH8, ATP1A1, ATP1A3, ATP2A1, ATP2C1, ATP5F1A, ATP5PO, ATP6V1C1, ATP6V1E1, AURKA, AURKB, CAMSAP2, CAMTA1, CANT1, CAPN6, CAPN9, CARS1, CASP1, CASP12, CASP7, CASP8, CASP9, CAVIN1, CBLIF, CBX4, CCDC102B, CCDC93, CCL1, CCL18, CCL19, CCL24, CCL25, CCL26, CCL27, CCL3, CCL3L1, CCL3L3, CCL4L1, CCL5, CCL7, CCL8, CCN2, CCNA1, CCNA2, CCNB1IP1, CCNB2, CCND2, CCNE1, CCNE2, CCNL1, CCNT1, CCR9, CCS, CCSER2, CCT6A, CCT7, CD14, CD36, CD4, CD9, CDC20, CDCA5, CDH1, CDKN1C, CDKN3, CEBPA, CEBPB, CFB, CFI, CHAC1, CHST1, CKM, CLCF1, CLU, CMKLR1, CNBP, COCH, COG1, COL18A1, COL1A1, COL1A2, COL3A1, COL4A3, COL6A2, COL8A1, COMMD1, COMP, COPG1, COQ10B, COQ8A, COX17, COX6A2, COX7A2L, COX8A, CP, CPA1, CPN1, CPN2, CPQ, CPS1, CPT2, CR1, CREB1, CREBBP, CREBRF, CREBZF, CREM, CRIPT, CRISP1, CRISPLD2, CROCC, CRTAM, CRYAA, CRYAB, CRYZ, CS, CSF1, CSF2, CSF2RA, CSF3, CSRP3, CTNNB1, CTSK, CTSL, CX3CL1, CXCL1, CXCL12, CXCL16, CXCL2, CXCL9, CXCR4, CYP4A11, CYP4B1, CYP7A1, CYTH1, DDIT4, DKK2, DLGAP5, DLL4, DLX2, DLX5, DMAC2L, DMBT1, DNAJA1, DNAJA4, DNAJB1, DNAJB2, DNAJB4, DNAJB6, DNAJB9, DNAJC25, DNMT3A, DPP8, DRC2, DRD3, DRD4, DRP2, DSG2, DSP, DSPP, DUSP10, DUSP16, DUSP2, DUSP5, DUSP7, DUSP8, DYNC1H1, E2F6, E2F8, EAPP, EDA, EDC3, EDN1, EDNRB, EEF1A1, ENO1, ESR1, FABP1, FASN, FBXO33, FBXW10, FBXW10B, FBXW7, FCER1A, FCN3, FDX2, FEM1C, FEN1, FERMT2, FGA, FGF1, FGF16, FGF2, FGF9, FHL5, FKBP11, FKBP2, FKBP4, FKBP5, FLCN, FLI1, FLOT2, FMO2, FMO4, FMO5, FMR1, FN1, FNIP1, FNTA, FNTB, FOS, FOSB, FOSL2, FOXA1, FOXA2, FOXB1, FOXD1, FOXF2, FOXH1, FOXL1, FOXN2, FRAT2, FRMD4B, FRMD8, FTL, GADD45A, GAPDH, GCLC, GDE1, GDF15, GHR, GLRA1, GPAM, GPR39, GRK1, GSK3B, GSTA4, GSTM2, GSTM3, GSTM4, GTF2A1, GTF2H1, GUCA2B, GYG2, GYPA, GZF1, GZMK, H2AC6, H2BC13, H2BC8, H3-3B, H3C2, H4C12, H4C8, HACL1, HADH, HADHA, HAL, HAPLN1, HAPSTR1, HAVCR1, HBA2, HBB, HBEGF, HBP1, HBS1L, HBZ, HDAC4, HDAC5, HDAC6, HDAC8, HEBP2, HEPH, HERC4, HIF1A, HMGCR, HSF1, HSPA1A, IDO1, IGF1R, IGL, IL10, IL11, IL12RB2, IL1R1, IL1RAP, IL1RAPL2, IL1RN, IL24, IL4R, IL6ST, IL9, ILF2, ILK, IMPA1, INCENP, ING1, INHBA, INHBC, INO80C, INPP1, INPP4A, INPP4B, INSIG1, INSM1, INSR, INTS3, INVS, IP6K2, IQCE, IRAK1BP1, IRAK2, IRAK3, IREB2, IRF1, IRF4, IRF9, JUN, KEAP1, KRT5, KRT8, KRT9, KRTAP9-9, KSR1, L2HGDH, LAIR2, LAMA4, LAMA5, LAMB1, LARP1B, LARP4B, LATS2, LBP, LCAT, LEMD3, LENG8, LEP, LEPROTL1, LGALS2, LHB, LHX2, LILRB1, LMO2, LMO4, LMO7, LRATD1, LRIF1, LRRC24, LRRC8A, LRRC8C, LRRIQ1, LRRN3, LTBP2, LUC7L, LY96, MIS12, MKI67, MMP13, MMP19, MMP9, MPO, MRI1, MT-CO1, MTF1, MUC1, MX2, MXD1, MYB, MYBPC1, MYBPH, MYCL, MYDGF, MYEF2, MYF6, MYH1, MYH10, MYH14, MYH6, MYH7, MYH8, MYH9, MYL1, MYL3, MYLIP, MYOC, MZB1, MZF1, N4BP2L2, NAAA, NAB1, NAB2, NABP1, NACAD, NACC2, NAMPT, NANOG, NAP1L3, NARF, NASP, NAXD, NBDY, NCAPG, NCOA3, NCR3, NDC1, NDEL1, NFE2L3, NFIC, NFKB2, NFKBIA, NME1, NMNAT1, NOS2, NOTCH1, NPM1, NPY, NQO1, NR4A2, NRF1, NRTN, OR4C12, ORM2, OSBPL1A, OSBPL3, OSER1, OSGIN1, OTUD1, OTUD5, OXCT2, OXSR1, P2RY2, P2RY6, P4HA1, P4HA2, PACC1, PACRGL, PAFAH1B1, PALB2, PALM2AKAP2, PAM, PAN2, PANK2, PANK4, PARD6G, PARM1, PAX4, PAX6, PCDHA2, POU1F1, POU2AF1, POU2F2, POU4F3, PPA2, PPARD, PPBP, PPCDC, PPHLN1, PPIF, PPM1A, PPM1B, PPM1D, PPP1R10, PPP1R18, PPP1R36, PPP1R3G, PPP2CB, PPP2R2A, PPP3R1, PRB1, PRDM10, PRDM6, PRDX1, PRDX2, PRDX6, PRELP, PRKAB2, PRKCE, PRKD2, PRKG2, PRKX, PRNP, PRPF38A, PRPSAP2, PRR11, PRR5L, PRR9, PRSS1, RAF1, RIOK3, RIPK4, RLIM, RMND5A, RNASE4, RNASEL, RND1, RND3, RNF138, RNF17, RNF216, RNF5, RO60, RORB, RPA2, RPIA, RPL35, RPL36AL, RPL37A, RPL38, RPL5, RPS10, RPS13, RPS19, RPSA, RREB1, RSBN1L, RSL1D1, SIK1, SIK2, SIK3, SIL1, SIRT1, SIVA1, SKIL, SLC10A1, SLC12A4, SLC12A5, SLC12A9, SLC13A1, SLC14A2, SLC16A3, SLC1A2, SLC1A4, SLC23A2, SLC25A17, SLC25A25, SLC25A30, SLC25A33, SLC25A37, SLC25A44, SLC25A51, SLC26A5, SLC29A2, SLC2A1, SLC2A2, SLC2A3, SLC31A1, SLC33A1, SLC35A2, SLC35A5, SLC35B1, SLC38A10, SLC38A2, SLC39A14, SLC3A2, SLC48A1, SLC52A1, SLC67A1, STAT3, STX6, STYX, SUCNR1, SUGT1, SULF1, SULT1A1, SULT1E1, SULT4A1, SUPV3L1, SYN2, SYNE1, SYT4, TAB3, TACC2, TAF15, TAF4, TAF9, TAP1, TARDBP, TATDN2, TBC1D16, TBC1D19, TBPL1, TBX3, TCEAL9, TCF3, TCF4, TCP1, TEFM, TES, TFAP2C, TFF2, TFPI2, TGDS, TGIF1, THAP1, THBD, THEMIS, THPO, TNFAIP3, TSC22D2, TSHZ1, TSPAN13, TSPYL2, TTC22, TTC33, TTLL4, TUBAL3, TUFM, TUFT1, TULP3, TUT1, TUT7, TXNDC5, TXNRD1, TXNRD3, TYMS, TYR, TYRP1, U2AF2, UBA1, UBA7, UBAP1, UBC, UBE2B, UBE2C, UBE2D3, UBE2H, UBE2J1, UBE2M, UBQLN1, UBR2, UGCG, UGT1A3, UHRF1, ULK1, UPF1, UPF2, UPK1B, ZBTB35, ZFAND2A, ZNF410, ZNF473, ZNF480, ZNF486, ZNF550, ZNF57, ZNF574, ZNF594, ZNF622, ZNF627, ZNF696, ZNF746, ZNF75A, ZNF821, ZP3, ZRANB2, ZSCAN26, ZSCAN5A, ZSWIM6, ZWILCH, ZXDB, ZYX
Column: BalkanMedJ-41-348-supplementarytable-1.pdf-0-Gene_Symbol_2

Paper: PMC11588912
